Paper: PMC8615881
Source: Rummagene, which extracts columns of genes from supplementary tables. Genes are given as human symbols even where the study used another organism, and not in the table's order.

Column: biomolecules-11-01739.nxml--MMPs
Caption: endometriosis, MMPs have been considered potential therapeutic targets for this disease. As presented in **Table 1**  Changes in MMPs in endometriosisMMP1Ectopic endometriumPeritoneal fluidMMP2Ectopic endometriumEutopic endometriumPeripheral bloodMMP3Ectopic endometriumEctopic endometriumEutopic endometriumMMP7MT1-MMPMT5-MMPMMP12
Genes (7): MMP1, MMP12, MMP14, MMP2, MMP24, MMP3, MMP7
